Paper: PMC12572289
Source: Rummagene, which extracts columns of genes from supplementary tables. Genes are given as human symbols even where the study used another organism, and not in the table's order.

Column: 41598_2025_17567_MOESM1_ESM.xlsx-Table_S1-Table_S1_The_gene_list_of_the_Coagulation-related_genes
Genes (281): A2M ACOX2 ACTN2 ADAM9 ADRA2B AKAP10 ANG ANXA1 ANXA5 APOA1 APOA4 APOBEC3F APOBEC3G APOC1 APOC2 APOC3 ARF4 ATOX1 BMP1 BRPF3 C1QA C1QC C1R C1S C2 C3 C4BPB C8A C8B C8G C9 CA2 CALM1 CALM3 CAPN2 CAPN5 CASP1 CASP10 CASP3 CASP4 CASP5 CASP7 CASP9 CBLB CCL5 CD36 CD40LG CD46 CD55 CD59 CD9 CDA CDH13 CDK5R1 CEBPB CFB CFD CFH CFI CLU COL4A2 COMP CP CPB2 CPM CPN1 CPQ CR1 CR2 CRIP2 CSRP1 CTSB CTSC CTSD CTSE CTSH CTSK CTSL CTSO CTSS CTSV CXCL1 DCT DGKG DGKH DOCK10 DOCK4 DOCK9 DPP4 DUSP14 DUSP5 DUSP6 DYRK2 EHD1 ERAP2 F10 F11 F12 F13B F2 F2RL2 F3 F5 F7 F8 F9 FBN1 FCER1G FCN1 FDX1 FGA FGG FN1 FURIN FYN GATA3 GCA GDA GMFB GNAI2 GNAI3 GNB2 GNB4 GNG12 GNG2 GNGT2 GP1BA GP9 GPD2 GRB2 GSN GZMA GZMB GZMK HMGCS2 HNF4A HPCAL4 HPN HRG HSPA1A HSPA5 HTRA1 IL6 IRF1 IRF2 IRF7 ISCU ITGA2 ITGAM ITGB3 ITIH1 JAK2 KCNIP2 KCNIP3 KIF2A KLF7 KLK1 KLK8 KLKB1 KYNU L3MBTL4 LAMP2 LAP3 LCK LCP2 LEFTY2 LGALS3 LGMN LIPA LRP1 LTA4H LTF LYN MAFF MASP2 MBL2 ME1 MEP1A MMP1 MMP10 MMP11 MMP12 MMP13 MMP14 MMP15 MMP2 MMP3 MMP7 MMP8 MMP9 MSRB1 MSRB2 MST1 MT3 NOTCH4 OLR1 P2RY1 PCLO PCSK9 PDGFB PDP1 PECAM1 PEF1 PF4 PFN1 PHEX PIK3CA PIK3CG PIK3R5 PIM1 PLA2G4A PLA2G7 PLAT PLAU PLAUR PLEK PLG PLSCR1 PPP2CB PPP4C PRCP PRDM4 PREP PRKCD PROC PROS1 PROZ PRSS23 PRSS3 PRSS36 PSEN1 PSMB9 RABIF RAC1 RAF1 RAPGEF3 RASGRP1 RBSN RCE1 RGN RHOG RNF4 S100A1 S100A12 S100A13 S100A9 SCG3 SERPINA1 SERPINB2 SERPINC1 SERPINE1 SERPING1 SH2B2 SH2B3 SIRT2 SIRT6 SPARC SPOCK2 SRC STX4 TF TFPI2 THBD THBS1 TIMP1 TIMP2 TIMP3 TMPRSS6 TNFAIP3 USP11 USP14 USP15 USP16 USP8 VCPIP1 VWF WAS WDR1 XPNPEP1 ZEB1 ZFPM2

Column: 41598_2025_17567_MOESM1_ESM.xlsx-Table_S3-Table_S3_Correlation_coefficients_for_CRGs_in_risk_scoring_models
Genes (19): ADAM9 ANXA1 ANXA5 APOBEC3G CALM1 COL4A2 CTSE CTSS DUSP14 F10 GATA3 GDA GZMA IRF1 KLKB1 S100A13 SERPINB2 SH2B2 WDR1
